Paper: PMC12830901
Source: Rummagene, which extracts columns of genes from supplementary tables. Genes are given as human symbols even where the study used another organism, and not in the table's order.

Column: 41467_2025_67629_MOESM1_ESM.pdf-18-Unnamed_0
Genes (29): ADGRL1, ADGRL3, ADGRV1, ADGRG3, ADGRB2, ADGRA3, ADGRE3, ADGRB1, ADGRD1, ADGRF1, ADGRA1, ADGRF5, ADGRE2, ADGRG4, ADGRG6, ADGRG2, ADGRG1, CELSR2, ADGRF4, ADGRA2, ADGRB3, CELSR3, ADGRG5, ADGRE5, CELSR1, ADGRG7, ADGRD2, ADGRL4, ADGRF3

Column: 41467_2025_67629_MOESM1_ESM.pdf-20-Unnamed_0
Genes (29): ADGRD2, ADGRD1, CELSR3, ADGRF1, ADGRG4, ADGRB1, ADGRB3, ADGRA2, ADGRL1, ADGRL4, ADGRG7, ADGRF3, ADGRG3, ADGRA1, ADGRL2, ADGRG6, ADGRG2, ADGRB2, ADGRE5, CELSR1, CELSR2, ADGRG1, ADGRE1, ADGRL3, ADGRF5, ADGRA3, ADGRE2, ADGRG5, ADGRF4

Column: 41467_2025_67629_MOESM3_ESM.pdf-2-ADGRGADGRL1
Genes (6): ADGRL3, CELSR3, ADGRV1, CELSR1, ADGRL2, CELSR2

Column: 41467_2025_67629_MOESM3_ESM.pdf-8-Unnamed_0
Genes (30): ADGRD2, ADGRA3, ADGRG4, CELSR1, ADGRB1, ADGRL3, ADGRF3, ADGRE2, ADGRA2, ADGRG5, ADGRA1, ADGRE1, CELSR3, ADGRG3, ADGRB2, ADGRL1, ADGRD1, ADGRL4, ADGRF4, ADGRL2, ADGRF5, ADGRB3, ADGRV1, ADGRG7, ADGRE5, ADGRF1, ADGRG1, ADGRG2, ADGRE3, ADGRG6

Column: 41467_2025_67629_MOESM3_ESM.pdf-9-Unnamed_0
Genes (29): ADGRB1, ADGRG7, ADGRA2, CELSR1, ADGRA3, CELSR3, ADGRF3, ADGRG5, ADGRF1, ADGRL1, ADGRE3, ADGRE1, ADGRG6, ADGRD1, ADGRF5, ADGRA1, ADGRL4, ADGRL2, ADGRL3, ADGRV1, ADGRD2, ADGRG1, CELSR2, ADGRE2, ADGRG2, ADGRB2, ADGRG4, ADGRE5, ADGRF4
